Paper: PMC11803399
Gene lists read by software from the paper's tables and supplementary files (Rummagene). Names were converted to human gene symbols, whatever the organism studied; row order is not kept.

Column: cd-23-1541_table_s5_suppst5.xlsx-Table_S5-Unnamed_2; cd-23-1541_table_s6_suppst6.xlsx-Table_S6-Table_S6_Comparison_of_Multiregion_Cohort_with_ICGC_and_TCGA_PDAC_studies_see_also_Figure_2b
Genes (118): ABCC12, ABCC6, ACTRT1, ADGRB3, AKT1, ALG10, AMPD1, AR, ARID1A, ATM, ATP1A3, BBS9, BRAF, BRCA2, CALB1, CDK12, CDKN2A, CHD8, CHEK2, CNGA2, COL11A1, COL11A2, COL21A1, CRPPA, CSMD3, CYP4F22, DDR2, DHX15, DNMT3A, EFNB1, EGFR, EPHA5, ERBB2, ERBB3, ERBB4, FBN1, FBXW7, FOXP1, GALNT6, GCDH, GCK, GNAS, GRID1, GRM5, GRM7, GRM8, HADHA, HCRTR2, HDAC8, HLA-B, HMCN1, INPPL1, IRF2, IRF6, KAT8, KCNQ2, KDM6A, KDR, KLF4, KMT2D, KRAS, KRT18, LINGO2, LTN1, MALRD1, MAP2K1, MAP2K4, MAX, MSH2, MSH6, MSN, MYH6, NF1, NIPBL, NRXN3, NSD1, PAPOLA, PDE3A, PDGFRA, PDGFRB, PGR, PIK3CA, PIK3R5, PRKCI, PSIP1, PSMD1, PTPRS, PTPRT, RB1, RBM10, RIMBP2, RIPK4, RNF43, RUNX1, SETD2, SETDB1, SF3B1, SLC12A1, SLC6A20, SLC6A5, SLCO1B3-SLCO1B7, SMAD2, SMAD3, SMAD4, SMARCA2, SMARCA4, SPOP, STK11, TENM2, TGFBR1, TGFBR2, THAP12, TMC2, TP53, TP53BP1, TPO, TTN, U2AF1

Column: cd-23-1541_table_s7_suppst7.xlsx-Table_S7-Table_S7_Genes_with_Non-synonymous_Somatic_Alterations_in_Two_or_more_PDACs_in_Multiregion_ICGC_and_TCGA_Cohorts_see_also_Fig_2c
Genes (5): CDKN2A, GNAS, KRAS, SMAD4, TP53

Column: cd-23-1541_table_s7_suppst7.xlsx-Table_S7-Unnamed_1
Genes (20): ABCA13, ARHGEF12, CACNA1H, CNTN3, COL6A2, DOCK10, DPP10, ERBB2, EYS, HIPK3, KCNH5, MAPT, NUP210L, PCDHGB7, PEG3, PRODH2, RYR3, SALL3, SCN5A, TPR

Column: cd-23-1541_table_s7_suppst7.xlsx-Table_S7-Unnamed_3
Genes (6): ARID1A, ATM, PIK3CA, RNF43, SMARCA4, TTN

Column: cd-23-1541_table_s7_suppst7.xlsx-Table_S7-Unnamed_4
Genes (13): ATM, BRAF, CHEK2, KLF4, KMT2D, KRT18, MSH2, MSH6, NF1, SF3B1, SMAD2, SMAD3, THAP12

Column: cd-23-1541_table_s7_suppst7.xlsx-Table_S7-Unnamed_5
Genes (1276): ABCA12, ABCA3, ABCA7, ABCB1, ABCB4, ABCB5, ABCC1, ABCC9, ABCD3, ABCD4, ABLIM2, ACACA, ACACB, ACAN, ACBD4, ACER1, ACSM4, ACSS3, ACTG1, ACTL9, ACTN2, ACTN4, ACTR5, ACVR1B, ACVR2A, ADAD2, ADAM29, ADAM32, ADAMTS12, ADAMTS13, ADAMTS14, ADAMTS15, ADAMTS16, ADAMTS19, ADAMTS20, ADAMTSL3, ADCY8, ADCYAP1R1, ADGRB3, ADGRD1, ADGRE2, ADGRF3, ADGRL3, ADGRV1, ADRA1A, AFF2, AGBL5, AGXT2, AHNAK2, AHSG, AHSP, AIM2, AKT3, ALDH16A1, ALMS1, ALS2CL, AMER2, AMPH, ANAPC2, ANGPT1, ANK2, ANK3, ANKFY1, ANKRD11, ANKRD26, ANKRD30A, ANKRD30B, ANKS3, ANLN, ANO3, ANO5, ANO7, AP3B2, APBA2, API5, APOB, ARAP2, ARHGAP15, ARHGAP21, ARHGAP23, ARHGEF10L, ARHGEF16, ARHGEF17, ARHGEF33, ARID2, ARID4A, ARL6IP4, ARMCX5, ARNT2, ASB15, ASB2, ASH1L, ASPM, ASPSCR1, ASTE1, ASTN1, ASTN2, ASXL3, ATF2, ATF6, ATP10A, ATP1A3, ATP2B2, ATP4A, ATP5F1B, ATP8A2, ATP8B4, AZIN1, B4GALNT4, B4GALT6, BAHCC1, BAP1, BBX, BCAM, BCAT1, BCL11B, BCL9, BCLAF1, BCORL1, BEND4, BEST3, BFSP1, BICC1, BIRC6, BNIP5, BOC, BRCA1, BRCA2, BRD8, BRINP3, BRSK2, BSN, BTBD2, C14orf39, C2, C2CD4C, C6orf58, C8orf74, CACHD1, CACNA1A, CACNA1B, CACNA1C, CACNA1E, CACNA1F, CACNA2D2, CALD1, CAMK2B, CAPN11, CARMIL3, CASKIN1, CASP1, CASQ1, CASS4, CATSPERE, CCDC13, CCDC160, CCDC27, CCDC39, CCDC50, CCDC57, CCDC7, CCL5, CCT6A, CD163L1, CDC14A, CDC27, CDC42EP1, CDCA2, CDH10, CDH11, CDH13, CDH15, CDH18, CDH23, CDH4, CDK12, CDYL, CEL, CELF4, CELF6, CEMIP, CENPF, CEP164, CEP192, CEP295, CEP350, CEP97, CFAP20DC, CFAP61, CFAP65, CFAP70, CFTR, CHAF1A, CHAT, CHD1L, CHD2, CHD6, CHD8, CHERP, CHGB, CHRNA4, CHRNB2, CHST1, CHST11, CHST3, CIROZ, CLASP1, CLPTM1, CMYA5, CNBD1, CNDP1, CNGA2, CNKSR1, CNOT2, CNTN1, CNTN4, CNTN5, CNTNAP2, CNTNAP4, COL11A1, COL12A1, COL18A1, COL19A1, COL20A1, COL22A1, COL2A1, COL4A1, COL4A3, COL4A4, COL5A2, COL5A3, COL6A3, COL6A5, COL6A6, COL7A1, COL9A1, COLEC11, COQ8B, CPA5, CPAMD8, CPLANE1, CPXM2, CPZ, CRACR2B, CRAMP1, CRB1, CRISPLD1, CSK, CSMD1, CSMD3, CSPP1, CTAG2, CTCF, CTNNA2, CTNND1, CTSF, CTSV, CUBN, CUL9, CUX2, CWC27, CXCR2, CYLC1, CYLD, CYTH3, DAPK1, DCAF17, DCAF4L1, DCAF4L2, DCC, DCHS1, DCHS2, DCP1B, DCT, DCTN4, DDX23, DENND3, DENND4B, DENR, DES, DHRS9, DHX8, DIP2B, DIS3, DISP3, DLX2, DMBT1, DMD, DMGDH, DMRT2, DMRTA2, DNA2, DNAAF5, DNAH1, DNAH10, DNAH11, DNAH14, DNAH3, DNAH5, DNAH6, DNAH7, DNAH8, DNAH9, DNAJC10, DNHD1, DNM1L, DNMT1, DNMT3B, DOCK2, DOCK5, DOK3, DOP1A, DOP1B, DOT1L, DPF3, DPP3, DPP6, DRD2, DSC3, DSCAM, DSCAML1, DSG2, DST, DSTYK, DTD1, DVL1, DYNC2H1, DYRK4, DYSF, DZIP1L, E2F4, EBF2, EDNRB, EEF1A2, EEF2KMT, EFCAB14, ELF3, ELOA2, EMID1, EMILIN3, EML5, EML6, ENO1, EOMES, EPHA1, EPHA10, EPHA4, EPHA5, EPHA7, EPHB3, EPHX3, EPPK1, EPRS1, ERBB4, ERCC6, ERICH3, ESRRB, EVC, EVC2, EVPL, EXOC4, EXTL1, F5, F8, FAM120C, FAM171A1, FAM194C, FAM47B, FAM47C, FAM9C, FANCD2, FAP, FASN, FAT1, FAT2, FAT3, FAT4, FBN1, FBN2, FBN3, FBXO10, FCHO1, FGFR1, FHAD1, FHIP1B, FHIP2B, FIP1L1, FLG, FLG2, FLNB, FLNC, FLOT1, FLT1, FMN2, FMNL2, FMR1, FN1, FNBP1, FOSB, FRAS1, FREM2, FRMD4A, FRMPD2, FRY, FSCN2, FSIP2, FTCD, FUT7, FYB1, FYCO1, GABBR2, GABPA, GABRA1, GABRA3, GABRG1, GALNT14, GALNT18, GARIN3, GARIN5B, GART, GAS7, GATA6, GCNT7, GDA, GFM1, GFPT2, GFRA3, GLI3, GLRX3, GLYR1, GMPS, GOLGB1, GOLM2, GORAB, GPBP1, GPC5, GPHN, GPR137B, GPR149, GPR153, GPR158, GPR179, GPR26, GPR32, GPR63, GPR68, GPR82, GPRASP1, GRAMD4, GRID2, GRID2IP, GRIK4, GRIN2C, GRM6, GSTA3, GSTM2, GTPBP4, GUCY1A1, H2BC3, HAO2, HARS2, HCFC1, HDAC1, HDAC11, HELB, HEPACAM2, HERC2, HGF, HHAT, HHIP, HIC2, HIF1A, HIP1R, HIRIP3, HIVEP1, HIVEP3, HJV, HLTF, HMCN1, HMMR, HOXC10, HOXC13, HR, HRNR, HS1BP3, HS3ST2, HS3ST4, HSD17B6, HSPG2, HTR5A, HUWE1, HYDIN, ICE1, IFT122, IFT172, IFT70A, IGSF10, IL16, IL5RA, INO80, INPP5D, INSRR, INTS3, IPO4, IRF6, IRS2, IRX1, IRX2, ISYNA1, ITCH, ITGA6, ITGA7, ITGAD, ITGAL, ITGAM, ITGB2, ITGB3, ITGB6, ITIH2, ITIH4, ITPR1, ITPR2, ITPR3, ITSN1, JADE1, JAK1, JAKMIP1, JAKMIP3, JPH1, JPH3, KALRN, KATNIP, KCNA5, KCNA6, KCNH7, KCNJ12, KCNJ3, KCNJ4, KCNMA1, KCNQ3, KCNS2, KCNT1, KCNU1, KCTD15, KDM5C, KDM6A, KIAA0232, KIAA1549, KIF13A, KIF1A, KIF1B, KIF20B, KIF26B, KIF2B, KIF5C, KIFC3, KLHL26, KLHL29, KMT2A, KMT2C, KRR1, KRT5, KRT6A, KRT85, KSR2, KY, L1CAM, L3MBTL4, LAMA1, LAMC3, LARP1, LARP4, LARS1, LAT2, LBR, LCMT2, LCP2, LGR6, LHFPL3, LILRB1, LILRB4, LMAN1L, LMBR1L, LMOD1, LMOD2, LMTK2, LONP1, LOXHD1, LRATD1, LRIG1, LRIG3, LRP1, LRP1B, LRP2, LRP5, LRRC52, LRRC7, LRRK2, LRRN3, LRRN4, LUZP1, MAB21L1, MACF1, MAGEB1, MAGI2, MAP2, MAP2K4, MAP2K5, MAP2K6, MAPK8IP1, MAPK8IP2, MARK2, MASP1, MAST4, MATN2, MCF2, MCM5, MDGA2, MDN1, MED12, MED12L, MED13L, MED20, MEF2C, MEFV, MEGF8, MEI1, MEIS2, MEPCE, MGAT5B, MIB2, MICALL2, MKI67, MLLT10, MMP17, MMP20, MND1, MOV10L1, MPDZ, MPP2, MRC2, MRGPRE, MROH2B, MROH9, MRPS27, MSN, MSRB3, MSX1, MTF1, MTMR14, MTOR, MTR, MTUS1, MUC16, MUC2, MUC20, MUC4, MUC6, MUCL3, MVP, MYBPC3, MYCBP2, MYCT1, MYH1, MYH11, MYH13, MYH6, MYH9, MYLK, MYO15A, MYO16, MYO1F, MYO3B, MYO5A, MYO7A, MYOF, MYORG, MYRF, MYT1L, NAA40, NADK, NALCN, NAV1, NAV2, NAV3, NBAS, NBEA, NBEAL1, NCAM1, NCAN, NCF4, NCKAP1, NCKAP1L, NCKAP5L, NCOA2, NCSTN, NDUFA9, NEB, NEIL1, NEK5, NELL1, NEO1, NF1, NFATC2, NFE2L1, NFKBID, NGLY1, NIBAN1, NIFK, NISCH, NKX2-1, NLGN3, NLGN4X, NLRP13, NLRP2, NLRP5, NLRP8, NOL8, NOS1, NOS2, NOS3, NOTUM, NOX5, NPBWR1, NPEPPS, NPHP3, NPR1, NPY1R, NR0B1, NRG1, NRXN1, NRXN3, NSFL1C, NTRK1, NTRK3, NUBP2, NUMA1, NUMBL, NUP205, NUP98, NVL, NWD1, NXF1, NYNRIN, OBSCN, OGFR, OR10AG1, OR10K1, OR10T2, OR2A14, OR2M5, OR2T1, OR2W3, OR4M1, OR5D13, OR5W2, OR6A2, OR6K6, OR6Q1, OR7A5, OSBPL7, OSMR, OTOF, OTP, OTULINL, OVCH1, OXTR, P4HA1, PABPC3, PADI2, PADI3, PAK4, PAM, PAPOLB, PAPPA, PAPPA2, PAQR9, PARG, PARP1, PARP10, PARP9, PATJ, PAX7, PBX1, PCDH10, PCDH12, PCDH15, PCDH17, PCDH9, PCDHA2, PCDHA5, PCDHB1, PCDHB12, PCDHB2, PCDHB3, PCDHB5, PCDHB6, PCDHGA1, PCDHGA4, PCDHGA5, PCDHGA6, PCF11, PCLO, PCNT, PCNX3, PDE1A, PDE2A, PDE4DIP, PDE6C, PDE7A, PDLIM3, PDS5B, PDZD2, PELI2, PER1, PGBD4, PGGHG, PHF1, PHF21A, PHF3, PHKB, PI4KA, PIAS2, PIGK, PIK3C2G, PIK3CG, PITPNM3, PKD1, PKD1L1, PKHD1L1, PKLR, PLAT, PLB1, PLCD3, PLCE1, PLCG2, PLEC, PLEKHG2, PLEKHO2, PLIN4, PLPP4, PLXNA1, PLXNA3, PLXNB1, PLXNB2, PLXNC1, PML, PNPLA7, PODXL, POFUT2, POLD1, POLE, POLR2A, POLR3A, PON1, POTEC, POU2F2, PPEF1, PPFIBP2, PPIG, PPIP5K2, PPP1R3F, PPP1R9A, PPP2R2B, PPP2R3A, PRAMEF1, PRB4, PRCC, PRDM16, PRDM5, PRDM9, PREX1, PREX2, PRG4, PRKCG, PRKCSH, PRMT8, PROKR1, PROX2, PRPF40A, PRR12, PRR23A, PRSS36, PRX, PSD3, PSG1, PSME4, PTCD1, PTCD3, PTPN22, PTPN6, PTPRA, PTPRD, PTPRG, PTPRQ, PTPRR, PTPRS, PTPRT, PUS10, PUS7L, PXDN, PXMP4, PZP, RAB11FIP1, RAB11FIP3, RAB37, RAB3GAP2, RAB40C, RABGAP1, RABGAP1L, RAD21, RAD54L2, RAF1, RAG1, RAG2, RALGAPA2, RALYL, RAP1GAP2, RARS2, RASA1, RASGEF1C, RBBP5, RBBP6, RBBP7, RBM10, RBM6, RBPJL, RELN, REPIN1, RERG, RFX1, RFX3, RGPD3, RGS3, RIMBP2, RIMS1, RIMS2, RIPK4, RIPOR3, RLIM, RNF150, RNF2, RNF213, RNF31, ROBO1, ROBO2, ROBO4, ROS1, RPA1, RPE65, RPGRIP1, RPS6KC1, RREB1, RSPO2, RSU1, RTN2, RUNX3, RYR1, RYR2, SACK1H, SACS, SAG, SALL1, SAMD11, SAMD9L, SATB1, SAXO6, SBF1, SBNO2, SCAF1, SCAI, SCAP, SCN2A, SCN4A, SDK1, SDK2, SEC14L4, SEC16A, SEC24B, SEC63, SEL1L, SEL1L3, SEMG1, SETD1B, SETD2, SETDB1, SETX, SF3B1, SGIP1, SGSM1, SH2B1, SH2B3, SH3RF3, SHANK1, SHANK3, SHCBP1, SHISA3, SHKBP1, SHROOM4, SIGLEC1, SIGLEC10, SIGLEC6, SIPA1L3, SIX5, SKIC3, SLC12A4, SLC12A9, SLC15A2, SLC22A11, SLC22A24, SLC27A2, SLC2A4RG, SLC30A7, SLC35E1, SLC39A12, SLC3A1, SLC47A1, SLC49A3, SLC4A1, SLC4A10, SLC5A4, SLC6A2, SLC6A3, SLC8A1, SLC8A3, SLCO1A2, SLCO1C1, SLFN14, SLIT2, SLITRK3, SLITRK5, SMARCAL1, SMCHD1, SMG5, SMTN, SMYD5, SNTG2, SNX14, SNX29, SORBS3, SORCS2, SORCS3, SOX5, SPATA13, SPATA17, SPHKAP, SPIDR, SPIRE2, SPMAP2, SPTA1, SPTAN1, SPTB, SPTBN2, SPTBN4, SRCIN1, SRRM2, SSX1, ST18, ST6GAL2, ST7, STAB1, STAB2, STAC, STK11, STK32C, STOX1, STOX2, STXBP5L, SUGCT, SULF1, SUSD2, SVIL, SVOP, SYNE1, SYNE2, SYNJ1, TADA2B, TAF1, TAF2, TAF6, TARBP1, TAS1R1, TBC1D16, TBC1D21, TBC1D4, TBCD, TBCK, TBX15, TCHH, TECTA, TEKT2, TET3, TFEC, TGFBR1, TGFBR2, TGM6, TGM7, THBS3, THOP1, THSD7B, THY1, TIMM50, TLE4, TLN1, TLR4, TLR9, TM9SF1, TMEM132D, TMEM215, TMEM229B, TMEM232, TMEM255B, TMEM63C, TMEM67, TMOD3, TMPRSS11D, TMPRSS11E, TMPRSS3, TMTC1, TNFRSF8, TNIK, TNIP1, TNNT1, TNRC18, TNS1, TNS3, TNS4, TNXB, TOP6BL, TOR1AIP1, TP53BP1, TP53BP2, TP63, TPH2, TPRG1, TPTE, TRAF5, TRIM46, TRIM48, TRIM68, TRIO, TRMO, TRPA1, TRPC7, TRPM2, TRPM5, TRRAP, TSBP1, TSC2, TSHZ3, TSLIG3B, TSPAN12, TTBK1, TTC21B, TTC39B, TTLL10, TTLL11, TTLL8, TUB, TUBA3C, TUBE1, TUBGCP6, TULP1, TULP4, TYK2, TYR, UBAP1, UBIAD1, UBR2, UBR4, UCKL1, UMOD, UMODL1, UNC13A, UNC13C, UNC45B, UNC5B, UPP2, URB1, URB2, USH2A, USP15, USP24, USP31, USP32, USPL1, VAX2, VCAN, VPS13A, VPS13D, VPS53, VSIG10L, VWA3A, VWA5B1, VWF, WDFY3, WDFY4, WDR20, WDR27, WDR33, WDR49, WDR64, WDR87, WDTC1, WIZ, WNK3, WNT5B, WNT7A, WSB1, WSCD2, WWOX, XIRP2, XPO5, YAP1, YEATS4, YME1L1, YWHAZ, ZBTB10, ZC3H11A, ZC3H15, ZC3H18, ZDBF2, ZDHHC15, ZEB2, ZFAND2B, ZFHX4, ZFP2, ZFP28, ZFP36L2, ZFP42, ZFP82, ZFYVE26, ZHX1, ZIM2, ZMYM3, ZNF10, ZNF148, ZNF180, ZNF227, ZNF236, ZNF257, ZNF275, ZNF276, ZNF292, ZNF335, ZNF343, ZNF345, ZNF358, ZNF366, ZNF407, ZNF417, ZNF423, ZNF426, ZNF432, ZNF439, ZNF469, ZNF536, ZNF554, ZNF559, ZNF560, ZNF568, ZNF573, ZNF610, ZNF662, ZNF71, ZNF711, ZNF721, ZNF749, ZNF780B, ZNF787, ZNF804A, ZNF831, ZNRF4, ZP4, ZSCAN1, ZSCAN5A

Column: cd-23-1541_table_s7_suppst7.xlsx-Table_S7-Unnamed_6
Genes (56): ABCG4, ADGRB1, AMOT, AQP7, ARHGEF12, BRWD3, BTF3, CACNA1D, CCDC190, CDH26, CDK6, CKAP5, CLCN6, COL5A1, DSEL, EEF2, FBXW7, FLNC, GEMIN5, GNL3, GRIK2, HECW2, KCNA4, KLHL31, KMT2C, LMX1B, LRRC30, MUC1, MYADM, MYOZ1, NGF, NOBOX, OR5M11, OR6C6, PDZRN3, PLEKHA4, PRKDC, PRR11, PRSS16, PXDNL, RET, RINT1, SHANK2, SLC12A6, SPPL2A, SQLE, TACR1, THRAP3, TPO, TSHZ2, TSPOAP1, USP17L2, WNT7B, WRN, XYLT1, ZNF362

Column: cd-23-1541_table_s8_suppst8.xlsx-Table_S8-Unnamed_2
Genes (7): ARID1A, CDKN2A, KRAS, MYC, SMAD4, TGFBR2, TP53

Column: cd-23-1541_figure_s2_suppsf2.pdf-1-ACA; cd-23-1541_figure_s2_suppsf2.pdf-1-ACA_1; cd-23-1541_figure_s2_suppsf2.pdf-1-ACA_2; cd-23-1541_figure_s2_suppsf2.pdf-1-ACA_3; cd-23-1541_figure_s2_suppsf2.pdf-1-ACA_5
Genes (6): DOCK11, FBN2, FLVCR2, GCA, GCG, GUCY2C
